Paper: PMC8113138
Gene lists read by software from the paper's tables and supplementary files (Rummagene). Names were converted to human gene symbols, whatever the organism studied; row order is not kept.

Column: v1.xml-Table_1_--Gene
Genes (10): C9orf72, OPTN, CTSF, CHMP2B, TARDBP, VCP, GRN, MAPT, MFSD8, TBK1
